Gene lists read by software from the paper's tables and supplementary files (Rummagene). Names were converted to human gene symbols, whatever the organism studied; row order is not kept.

Genes (196): ABTB2, ADAMTS1, ADM, ADRA1B, ANGPTL4, ANKRD1, APOLD1, ARHGEF2, ATG101, AUTS2, AVPI1, B3GNT2, BAG3, BCL3, BCL6, BDKRB1, BHLHE40, BMP6, BTG1, BTG2, CAMK2N1, CCL2, CCN1, CCN4, CDCA8, CDKN1B, CDR2L, CEBPB, CEBPD, CHMP1B, CHST3, CHST7, CITED2, CLCF1, CRISPLD2, CRYAB, CSRNP1, CXCL8, DCUN1D3, DDIT3, DDIT4, DEPP1, DKK1, DLX5, DUSP1, DUSP2, DUSP5, EBF3, EGR1, EGR2, EIF2AK3, ELF1, ELL2, EMP1, ENC1, ERRFI1, ETS1, EVA1C, EXOG, F3, FADS1, FAM167A, FHL3, FKBP5, FLVCR2, FOS, FOSB, FOXO1, FOXQ1, FSTL3, GADD45A, GADD45B, GAS1, GFOD1, GFPT2, HAS1, HBEGF, HIVEP3, HJURP, HMOX1, HOXA5, HOXA9, HOXB2, HSPB7, ID1, ID2, ID3, IER3, IL6, INHBB, IRF1, IRS2, ITGA5, ITPRIP, JARID2, JUN, JUNB, KBTBD11, KLF13, KLF2, KLF4, KLF6, KLF9, KLHL26, KRTAP1-3, KRTAP1-5, LIF, LMCD1, LONRF1, MACIR, MAT2A, MCL1, MEDAG, MIDN, MT1E, MT1G, MT1M, MT1X, NABP1, NEDD9, NEXN, NFIL3, NFKBIA, NGF, NR4A1, NR4A2, OSR1, PDE4D, PDK4, PGM2L1, PMAIP1, PPP1R15A, PPP1R3C, PPTC7, PRICKLE2, PTGER2, PTGS2, PTPN1, PTX3, RAMP1, RASD1, RGCC, RGMB, RGS2, RGS4, RHOB, S1PR3, SAMD4A, SAP30, SEC14L2, SERPINE1, SERTAD1, SERTAD2, SERTAD4, SGK1, SIK1, SLC2A3, SLC46A3, SLC7A5, SMAD7, SMIM3, SNAI2, SNCAIP, SOCS1, SOCS2, SOWAHC, SOX9, SPRY2, SRSF5, ST3GAL1, STC1, STC2, SUSD6, TCF7L2, TENT5B, TIPARP, TIPE3, TMEM100, TNFAIP3, TOB1, TRIB1, TSC22D1, TSC22D3, TXNIP, UGCG, VGLL4, XIRP1, ZC3H12A, ZCCHC14, ZFAND5, ZFP36, ZFP36L1, ZNF189, ZNF281, ZNF331, ZNF503
Column: peerj-08-8907-s002.xlsx-DEGs-symbol
Caption: DEGs during AD differentiation, and 98 upregulated and 21 downregulated DEGs during OS differentiation (**S2**)  A total of 197 DGEs were selected using the limma package in R software.The gene symbol of 157 upregulated DEGs and 40 downregulated DEGs are ordered by their log2FC and p-values. DGEs: differentially expressed genes  Click here for additional data file

Genes (23): ADGRG1, CCDC34, CDCP1, CEP41, ESM1, F2RL1, FAM20C, GLDC, GPR68, GTF2F2, ITGA2, KRT19, KRT34, LPXN, LYPD1, MALL, NCEH1, NRG1, PRKCA, RBPJ, SERPINB2, TM4SF4, TNIK
Column: peerj-08-8907-s003.xlsx-Sheet1-SHISA2
Caption: RBPJ, a primary nuclear mediator of Notch signaling, has also been associated with osteogenesis (**S3**)  Hub genes selected by gene MM and GS.Only 24 genes were obtained with MM > 0.85 and GS > 0.85. MM: module membership, GS: gene significance  Click here for additional data file

Paper: PMC7134052
